Gene lists read by software from the paper's tables and supplementary files (Rummagene). Names were converted to human gene symbols, whatever the organism studied; row order is not kept.

Genes (55): AHI1 AKAP5 BASP1 BCL2 BCL2A1 BCL2L11 BHLHE40 BSPRY CCL3L1 CCL4 CD69 CENPM CTLA4 DUSP2 DUSP4 DUSP5 EGR1 EGR2 EGR3 GPR174 HAVCR2 HIVEP3 ICOS IFNG IL21R IRF4 IRF8 KDM6B LAG3 METTL1 MLLT1 NAB2 NFKB2 NFKBIA NME1 NR4A2 NR4A3 ORAI2 PTPRJ RELB RGS1 SAMSN1 SLC1A5 SNX9 SRGN STAT1 STAT4 TNF TNFRSF18 TNFRSF4 TNFRSF9 TPST2 TUBB4A UBD XCL1
Column: Table_1.xlsx-S3_DEGs_In_vitro_stimulation-Intermediate_ConA_vs_Medium
Caption: 575 and 709 DEGs were identified as upregulated in Tn and Tterm, respectively ( **Supplementary Table S1**)  Click here for additional data file

Genes (1585): A4GALT AAMP AARS1 AATF ABCB8 ABCE1 ABCF1 ABCF2 ABT1 ACAT2 ACBD3 ACOT7 ACSL4 ACSL5 ACTG1 ACTR3 ADGRE5 ADIPOR1 ADO ADSS2 AEBP2 AEN AFF4 AFG2A AFTPH AGFG1 AGO2 AGPAT5 AHCTF1 AHCY AHI1 AHR AHSA1 AIMP2 AK2 AK6 AKAP1 AKAP5 AKIRIN1 AKR1B1 ALDH3A2 ALG3 ALYREF AMD1 AMMECR1L AMPD2 ANKRD17 ANKRD33B ANP32B ANP32E APBB1IP APEX1 API5 APLP2 APRT ARAP2 ARF1 ARF4 ARFGAP1 ARFGEF1 ARFRP1 ARG2 ARHGEF2 ARHGEF3 ARHGEF7 ARID3B ARID5A ARL5B ARL8A ARL8B ARPC5L ASNS ASNSD1 ATAD2B ATF1 ATF3 ATF4 ATF5 ATF6 ATG16L2 ATL2 ATMIN ATN1 ATP11A ATP13A3 ATP1A1 ATP1B3 ATP2A2 ATP2B1 ATP5MC1 ATP6AP2 ATP6V1E1 ATPAF2 ATXN2L ATXN7 AZIN1 B3GALT6 B3GNT2 BACH1 BACH2 BAIAP2 BATF BATF3 BAZ1A BBC3 BBIP1 BCAS2 BCAT1 BCL10 BCL2 BCL2A1 BCL2L1 BCL2L11 BCL3 BCL7B BCOR BDP1 BHLHE40 BICDL1 BID BIRC3 BLMH BLZF1 BMI1 BMPR2 BMS1 BNIP1 BOD1 BOP1 BPNT2 BRAF BRI3BP BRIX1 BSPRY BTAF1 BTF3 BTF3L4 BTG2 BTG3 BUB3 BYSL BZW1 BZW2 C1QBP CABLES2 CACYBP CAD CALR CAMK2N1 CAMLG CAPRIN1 CARM1 CARS1 CBFB CBLB CBLL1 CCDC59 CCDC85B CCDC86 CCDC9 CCL1 CCL20 CCL3L1 CCL4 CCL5 CCND2 CCNL1 CCT2 CCT3 CCT4 CCT5 CCT6A CCT7 CCT8 CD151 CD164 CD22 CD27 CD274 CD28 CD3D CD40LG CD44 CD48 CD53 CD69 CD74 CD82 CD83 CD84 CDC37 CDK17 CDK2AP1 CDK5R1 CDK8 CDKN1A CDKN3 CDV3 CEBPG CEBPZ CELF1 CENPM CEP57 CFL1 CFLAR CHAC1 CHCHD4 CHCHD7 CHD1 CHD4 CHERP CHKA CHMP6 CHORDC1 CHRAC1 CHST11 CHUK CISH CLEC2B CLIC4 CLINT1 CLTB CLUH CMTM6 CNBP CNEP1R1 CNOT1 CNOT2 CNOT7 CNOT9 COA7 COIL COPS2 COQ10B COX6B1 COX7A2 CPEB4 CREB3 CREM CRLS1 CRTAM CRY1 CSF1 CSF2 CSNK1A1 CSNK2B CSRNP1 CSTF2 CTDP1 CTLA4 CTPS1 CTU2 CWC22 CWC25 CXCL10 CXCL16 CXCL8 CXXC5 CYBA CYCS DAXX DAZAP1 DBF4 DCAF1 DCAF13 DCUN1D1 DCUN1D5 DDIT4 DDX18 DDX19A DDX21 DDX24 DDX27 DDX31 DDX39A DDX3X DDX42 DDX47 DDX49 DDX5 DDX52 DDX56 DEGS1 DELE1 DENND4A DENND5A DESI1 DESI2 DHFR DHRS3 DHX15 DHX30 DHX33 DHX36 DIMT1 DIPK1A DKC1 DLST DNAJA1 DNAJA2 DNAJA4 DNAJB11 DNAJB12 DNAJB14 DNAJB6 DNAJB9 DNAJC1 DNAJC11 DNAJC15 DNAJC2 DNAJC21 DNAJC24 DNAJC3 DNM2 DNMT3A DNTTIP2 DOHH DOLK DOT1L DPH1 DPH3 DR1 DRAP1 DRG1 DUS3L DUSP1 DUSP2 DUSP4 DUSP5 DUSP6 DYRK3 E2F4 EBNA1BP2 EDEM1 EEF1B2 EEF1E1 EEIG2 EFHD2 EFR3A EGR1 EGR2 EGR3 EHBP1L1 EHD4 EIF1 EIF1AD EIF1AX EIF1B EIF2A EIF2S1 EIF2S2 EIF2S3 EIF3A EIF3B EIF3D EIF3J EIF3L EIF3M EIF4A1 EIF4A3 EIF4E EIF4EBP1 EIF4G1 EIF4G2 EIF4H EIF5 EIF5A EIF5B EIF6 ELAC2 ELK1 ELK4 ELL2 ELOA ELOC ELP5 EMC3 EMC8 EMG1 EMP1 ENO1 ENTPD4 ENY2 EPOP EPRS1 ERF ERRFI1 ESF1 ETF1 ETNK1 ETV3 EVA1A EVI2A EXOSC10 EXOSC2 EXOSC3 EXOSC4 EXOSC5 EXOSC6 EXOSC9 EZH2 F3 FABP3 FABP5 FAM133B FAM185A FAM3C FAM53C FAM89B FARSA FARSB FAS FASLG FASN FASTKD3 FASTKD4 FBL FBXO11 FBXO33 FBXW11 FCF1 FCRL5 FFAR2 FIP1L1 FMNL3 FOS FOSB FOSL1 FOSL2 FOXK2 FOXN3 FOXO1 FOXP1 FOXP4 FRMD4B FTSJ1 FTSJ3 FUBP1 FURIN FUS FXN FXR2 FXYD5 G3BP1 GABPB1 GADD45B GADD45GIP1 GALNT1 GAR1 GART GCC1 GCH1 GCLC GCN1 GDI2 GEMIN4 GEMIN5 GET1 GFOD1 GGCX GHITM GIMAP1 GIT1 GLA GLS GLUL GMEB2 GNG5 GNL1 GNL2 GNL3 GOLT1B GON7 GOSR2 GOT1 GPALPP1 GPAT4 GPATCH4 GPBP1 GPCPD1 GPD2 GPN1 GPR171 GPR174 GPR18 GPR65 GPRIN1 GPSM1 GRAMD2B GRPEL1 GRSF1 GRWD1 GSPT1 GTF2B GTF2F2 GTF2H1 GTPBP4 H2AZ1 HAPLN4 HARS1 HAT1 HAVCR2 HBEGF HBS1L HDAC2 HDAC7 HEATR1 HERPUD1 HIC1 HIC2 HIF1A HIGD1A HILPDA HINT1 HIVEP1 HIVEP2 HIVEP3 HK1 HK2 HMGA1 HMGCR HMGXB3 HMGXB4 HMOX1 HNRNPA0 HNRNPA1 HNRNPA2B1 HNRNPA3 HNRNPAB HNRNPD HNRNPF HNRNPH1 HNRNPK HNRNPLL HNRNPM HPCAL1 HPRT1 HR HS3ST3B1 HS6ST1 HSF1 HSF2 HSP90AA1 HSP90AB1 HSP90B1 HSPA13 HSPA14 HSPA4 HSPA5 HSPA8 HSPA9 HSPBP1 HSPD1 HSPE1 HSPH1 HTATSF1 HYOU1 IARS1 ICAM1 ICAM2 ICOS ID2 IDH3A IER2 IER3 IER5 IFNG IFRD1 IFRD2 IGF2R IKBKB IL10 IL15RA IL17A IL18RAP IL2 IL21 IL21R IL22 IL2RA IL2RG IL4 IL4R IL6ST ILF2 IMP3 IMP4 INO80C INO80D INTS13 INTS6 IPMK IPO4 IPO5 IPO7 IPO9 IPPK IRAG2 IRAK2 IRF1 IRF2BP2 IRF3 IRF4 IRF7 IRF8 IRGQ ISG15 ISG20L2 ISOC1 ITFG2 ITGAL ITK ITPKC ITPRID2 ITPRIP JARID2 JDP2 JPT2 JUN JUNB JUND KANSL3 KBTBD2 KCMF1 KCNK5 KCTD15 KCTD20 KCTD5 KDELR2 KDM6B KDM7A KDM8 KHSRP KIAA1143 KIAA1191 KIF1B KIF5B KLF10 KLF16 KLF9 KLHDC8A KMT5A KPNA2 KPNA3 KPNA4 KRR1 KSR1 KTI12 KTN1 LACTB LAG3 LARP1 LARP1B LARP4 LARP4B LARS1 LASP1 LCP2 LETM1 LIF LIMK1 LLPH LMNA LMNB1 LMNB2 LMO4 LNPK LONRF1 LPAR5 LRP8 LRRC59 LRRC8B LSM12 LSM3 LSM5 LSM7 LTA LTB LTV1 LYAR LYPLA1 LYSMD2 LYSMD3 M6PR MAFF MAFK MAGOH MAGOHB MAK16 MAN1A1 MANF MAP2K1 MAP2K3 MAP3K11 MAP3K14 MAP3K2 MAP3K8 MAP4K4 MAPK1IP1L MAPK6 MAPK8 MAPKAPK2 MAPRE1 MARCHF6 MAT2A MBOAT7 MCL1 MCUB MCUR1 MDFIC MDH2 MDN1 MED1 MED13 MED20 MED4 MED9 METAP1 METAP2 METTL1 METTL13 METTL16 METTL9 MEX3C MFSD2A MGAT1 MIA2 MIA3 MICAL1 MICOS10 MIEF1 MIER1 MIER2 MIS12 MIX23 MLF2 MLLT1 MMUT MOB4 MORF4L2 MPHOSPH10 MPHOSPH6 MRM3 MRPL11 MRPL15 MRPL17 MRPL19 MRPL20 MRPL28 MRPL32 MRPL35 MRPL4 MRPL40 MRPL42 MRPL44 MRPL50 MRPL51 MRPL55 MRPL58 MRPS2 MRPS27 MRPS35 MRPS6 MRPS7 MRTO4 MSC MTA2 MTCH1 MTDH MTHFD2 MTPAP MTRR MYBBP1A MYC MYD88 MYL9 MYO1C MYO6 NAA15 NAA25 NAA50 NAB1 NAB2 NABP1 NAF1 NAMPT NANP NAP1L1 NAP1L4 NARS1 NASP NAT10 NCBP1 NCK2 NCOA4 NDFIP1 NDRG1 NDST2 NDUFA6 NDUFAF4 NDUFAF5 NECAP1 NEDD9 NEK6 NET1 NEU4 NF2 NFAT5 NFATC1 NFIL3 NFKB1 NFKB2 NFKBIA NFKBIB NFKBID NFKBIE NFKBIZ NFYA NGDN NHP2 NIFK NIP7 NKRF NLE1 NLRP3 NMD3 NME1 NOB1 NOC2L NOC3L NOCT NOL10 NOL11 NOL4L NOL6 NOLC1 NOP14 NOP16 NOP2 NOP56 NOP58 NOP9 NOTCH1 NPM1 NPM3 NPY NQO1 NR4A2 NR4A3 NSA2 NSD3 NSFL1C NSMCE3 NSRP1 NSUN2 NSUN4 NSUN5 NT5C3B NT5DC3 NTMT1 NUCLEOLIN NUDT4 NUFIP1 NUFIP2 NUP153 NUP160 NUP188 NUP35 NUP50 NUP54 NUP62 NUP88 NUS1 NUTF2 NXT1 OAT ODC1 OGFOD1 ORAI1 ORAI2 OSGIN2 OTUD4 OVCA2 P2RY11 PA2G4 PABPC1 PABPC4 PAF1 PAK1IP1 PAK2 PANK3 PARP14 PAWR PAXBP1 PCGF5 PCGF6 PCK2 PDCD1 PDCD11 PDCD2L PDCL3 PDGFA PDHA1 PDIA6 PDPK1 PEA15 PELI1 PELO PER1 PES1 PFDN2 PFDN4 PFKFB3 PFKP PFN1 PGAM1 PGM2 PHAX PHB1 PHB2 PHF11 PHF13 PHF2 PHF5A PHF6 PHYKPL PICALM PIGY PIM1 PIM2 PIM3 PINX1 PIP5K1A PISD PITPNA PKM PLAGL1 PLAGL2 PLEK PLEKHA3 PLEKHF2 PLK3 PLSCR3 PMAIP1 PMEPA1 PMPCA PNO1 PNP PNPT1 POGZ POLE4 POLR1A POLR1B POLR1C POLR1E POLR1F POLR1G POLR2D POLR2F POLR2H POLR2K POLR2L POLR3A POLR3B POLR3D POLR3E POLR3H POLRMT POM121C POP1 POP4 POU2AF1 POU2F2 PPA1 PPAN PPFIA1 PPIA PPIB PPID PPM1G PPM1M PPP1CB PPP1R10 PPP1R13B PPP1R14B PPP1R15A PPP1R15B PPP2CA PPP2R2A PPP2R5A PPP4C PPP4R2 PPP6R3 PPRC1 PPTC7 PRAG1 PRDM1 PRDM2 PRDX1 PRDX2 PRDX6 PREB PRELID3B PRF1 PRICKLE4 PRKAR1A PRKCH PRMT1 PRMT5 PRNP PRPF19 PRPF40A PRPS1 PRR3 PRRC2A PSMA5 PSMA6 PSMB2 PSMB3 PSMB7 PSMC1 PSMC2 PSMD1 PSMD10 PSMD11 PSMD12 PSMD14 PSMD2 PSMD7 PSME3 PSMG1 PSMG2 PTBP1 PTCD3 PTDSS1 PTGER4 PTGES3 PTK2B PTMA PTMS PTP4A2 PTPN1 PTPN11 PTPN22 PTPN6 PTPRE PTRH2 PTS PUM3 PURB PUS1 PUS3 PUS7 PUSL1 PWP1 PWP2 PXDC1 PYCR1 QKI RAB11FIP1 RAB12 RAB21 RAB2B RAB5A RAB8B RAB9A RABIF RAD23A RAI1 RAN RANBP1 RANBP9 RAP1A RAPGEF1 RARA RASGEF1A RASGEF1B RASSF1 RASSF5 RB1 RBBP7 RBBP8 RBM14 RBM15 RBM17 RBM18 RBM19 RBM27 RBM28 RBM3 RBM34 RBM4 RBM7 RBM8A RBMX RBPJ RC3H1 RCAN1 RCC2 RCL1 REEP2 REL RELA RELB RELL1 RER1 RERE REV1 REXO1 REXO2 REXO4 RFK RGCC RGS1 RGS16 RHEB RHOC RHOH RHOT1 RIC1 RILPL2 RIN3 RIOK1 RIOK2 RLIM RNF126 RNF19A RNF19B RNF2 RNFT1 RNMT ROCK2 RORC RPA3 RPF1 RPF2 RPL22L1 RPL24 RPL36AL RPL4 RPL7L1 RPP38 RPS6KA1 RPUSD2 RRAD RRN3 RRP1 RRP12 RRP15 RRP7A RRP8 RRP9 RRS1 RSL1D1 RSL24D1 RSPRY1 RTCA RTL5 RTN4 RUVBL1 RUVBL2 RWDD1 RXFP4 RYBP S100A6 S1PR2 SAFB2 SAMD4B SAMSN1 SAP30BP SAR1B SATB1 SBDS SBNO1 SCAF4 SDAD1 SDCBP SDF4 SEC13 SEC14L1 SEC23B SEC24A SEC31A SEC61A1 SEC61B SEC61G SELENOH SELENOI SELENOS SELENOT SEMA4D SEMA7A SENP3 SEPHS2 SEPTIN11 SEPTIN7 SERBP1 SERP1 SERTAD1 SERTAD2 SESN3 SET SETD1A SF1 SF3A2 SF3A3 SF3B3 SFPQ SGK1 SGPL1 SH2B3 SH2D2A SH3BP2 SHOC2 SHQ1 SIAH2 SIK1 SIK3 SINHCAF SKI SKIL SLA SLAMF1 SLAMF6 SLC12A4 SLC16A1 SLC16A6 SLC19A2 SLC1A4 SLC1A5 SLC20A1 SLC23A2 SLC25A25 SLC25A33 SLC25A39 SLC25A5 SLC25A6 SLC29A1 SLC2A1 SLC2A3 SLC30A1 SLC30A5 SLC30A7 SLC35B2 SLC35F2 SLC37A1 SLC38A1 SLC38A2 SLC38A5 SLC39A6 SLC3A2 SLC41A1 SLC43A3 SLC5A3 SLC5A6 SLC66A2 SLC6A9 SLC71A1 SLC7A1 SLC7A5 SLC7A6 SLC7A8 SLCO4A1 SMARCA5 SMIM3 SMN1 SMNDC1 SNIP1 SNRNP40 SNRPA1 SNRPB2 SNRPC SNRPD1 SNRPD3 SNRPE SNRPF SNU13 SNX25 SNX8 SNX9 SOCS1 SOCS3 SOCS4 SOCS7 SOD2 SPCS3 SPEN SPOUT1 SPPL2A SPTSSA SPTY2D1 SQLE SREBF1 SREBF2 SRGN SRM SRP54 SRPRA SRSF1 SRSF3 SRSF6 SRSF7 SRXN1 SS18 SSB SSR1 SSR3 ST6GALNAC4 STAMBPL1 STARD7 STARD8 STAT1 STAT3 STAT6 STAU1 STIP1 STK40 STOML2 STT3A STX11 STX5 STX6 STYX SUB1 SUCO SUPT6H SURF2 SUZ12 SYNCRIP SYS1 SZRD1 TAF11 TAF12 TAF13 TAF2 TAF4B TAF9 TAGAP TAMALIN TANK TARS1 TBC1D24 TBC1D4 TBKBP1 TBL3 TBX21 TCERG1 TCF20 TCP1 TDG TENT4A TESK1 TESPA1 TET2 TFAM TFB2M TFE3 TFEB TFPT TFRC TGFB1 TGIF1 TGOLN2 THAP12 THAP5 THOC2 THOP1 THUMPD1 THUMPD3 TICAM1 TIGD2 TIMM13 TIMM17A TIMM17B TIMM44 TIMM8A TIMM8B TIPE1 TIPRL TJP1 TLE3 TLE4 TLNRD1 TM9SF3 TMA16 TMED5 TMEM183A TMEM184C TMEM185B TMEM201 TMEM41B TMEM87A TMEM88 TMEM9B TMF1 TNF TNFAIP2 TNFAIP3 TNFAIP8 TNFRSF18 TNFRSF1B TNFRSF25 TNFRSF4 TNFRSF6B TNFRSF9 TNFSF11 TNFSF14 TNFSF8 TNFSF9 TNIP1 TNIP2 TNIP3 TNRC18 TOB1 TOE1 TOMM20 TOMM40 TOP1 TOPBP1 TOX2 TOX4 TP53 TP53BP1 TP53BP2 TP53I11 TPM3 TPP2 TPST2 TRA2A TRA2B TRAF1 TRAF2 TRAF3 TRAF4 TRIB1 TRIB3 TRIM8 TRIP10 TRMT1 TRMT2A TRMT6 TRMT61A TRNT1 TRPC3 TSC22D2 TSG101 TSLIG3A TSPAN31 TSR1 TTC4 TTYH3 TUBA1B TUBA4A TUBB4A TUBB4B TUFM TWF1 TWF2 TWNK TXLNG TXNDC5 TXNL1 TXNRD1 U2AF1 UAP1 UBA2 UBD UBE2A UBE2D3 UBE2G1 UBE2J2 UBE2N UBE2S UBL3 UBQLN1 UBQLN4 UBXN2B UCHL5 UMPS UNC5B UPP1 URB1 URB2 USP3 USPL1 UTP14A UTP15 UTP18 UTP20 UTP25 UTP3 UTP4 UTP6 VARS1 VASP VAV1 VAV3 VDAC2 VEGFA VEPH1 VKORC1L1 VPS37B VPS4A VSIR VTI1B WAPL WARS1 WARS2 WDFY1 WDR12 WDR18 WDR26 WDR3 WDR36 WDR4 WDR43 WDR46 WDR5 WDR55 WDR74 WDR75 WDR77 WDR89 WNK1 WTAP XBP1 XCL1 XIAP XPNPEP1 XPO5 XPOT XRN2 YAE1 YARS1 YBX1 YBX3 YEATS2 YRDC YTHDF2 YTHDF3 YWHAE YWHAZ ZBTB1 ZBTB10 ZBTB21 ZBTB24 ZBTB32 ZBTB39 ZBTB9 ZC3H12A ZC3H15 ZC3H18 ZCCHC10 ZCCHC9 ZCRB1 ZDHHC20 ZDHHC5 ZDHHC9 ZEB1 ZFAND5 ZFP36 ZFP36L1 ZFPM1 ZFR ZHX2 ZMAT2 ZMIZ1 ZMYM5 ZMYND19 ZNF281 ZNF316 ZNF451 ZNF507 ZNF574 ZNF593 ZNF598 ZNF614 ZNF628 ZNF706 ZNF800 ZNFX1 ZNHIT3 ZNHIT6 ZPR1 ZSWIM6
Column: Table_1.xlsx-S3_DEGs_In_vitro_stimulation-Intermediate_PMA_Ionomycin_vs_Medium
Caption: 575 and 709 DEGs were identified as upregulated in Tn and Tterm, respectively ( **Supplementary Table S1**)  Click here for additional data file

Genes (36): ADGRE5 B3GNT2 BCL2A1 CCL3L1 CCL4 CRTAM DUSP2 GPR174 HAVCR2 IL21R IRAG2 IRF4 IRF8 KAT6B LAG3 MEX3C MICAL1 NAB2 NFKB2 NR4A2 NR4A3 ORAI2 PLK3 PTPN6 RASGEF1A RELB RGS1 RNF19A SDF4 SRGN TNFRSF18 TNFRSF9 TNFSF9 TPST2 TRAF1 XCL1
Column: Table_1.xlsx-S3_DEGs_In_vitro_stimulation-Terminally_ConA_vs_Medium
Caption: 575 and 709 DEGs were identified as upregulated in Tn and Tterm, respectively ( **Supplementary Table S1**)  Click here for additional data file

Genes (1614): A4GALT AAMP AARS1 AATF ABCE1 ABCF1 ABCF2 ABHD13 ABT1 ACAT2 ACBD3 ACOT7 ACSL4 ACTG1 ACTN1 ACTR2 ACTR3 ADAM17 ADGRE5 ADIPOR1 ADO AEBP2 AEN AFF4 AFTPH AGO2 AHCTF1 AHI1 AHSA1 AIMP2 AK6 AKAP17A AKAP5 AKIRIN1 AKIRIN2 ALCAM ALDH3A2 ALDOA ALYREF AMD1 AMMECR1L AMPD2 ANKHD1 ANKRD11 ANKRD12 ANKRD17 ANKRD33B ANKRD42 ANKS1A ANP32E ANXA11 AP1S2 AP2A2 APBB1IP APEX1 API5 APLP2 ARAP2 ARF1 ARF4 ARF6 ARFGAP1 ARFGEF1 ARG2 ARHGAP21 ARHGAP25 ARHGAP9 ARHGEF2 ARHGEF3 ARHGEF7 ARID2 ARID3B ARID4B ARID5B ARIH1 ARIH2 ARL5B ARMC5 ARPC5L ASNS ATAD2 ATAD2B ATF1 ATF3 ATF4 ATF6 ATG101 ATG16L2 ATG3 ATN1 ATP11A ATP13A3 ATP1A1 ATP1B3 ATP2A2 ATP2B1 ATP6V1E1 ATXN2L ATXN7 ATXN7L3 AXIN1 AZI2 AZIN1 B3GALT6 B3GNT2 BACH1 BAG6 BAHD1 BAIAP2 BATF BATF3 BAZ1A BBIP1 BCAS2 BCL10 BCL2A1 BCL2L1 BCL2L11 BCL3 BCL6 BCL7B BCLAF1 BCOR BDP1 BHLHE40 BICDL1 BID BIN3 BIRC3 BIRC6 BLMH BLZF1 BMI1 BMP2K BMPR2 BMS1 BNIP1 BOD1 BOP1 BPNT2 BRAF BRD1 BRD4 BRIX1 BRPF3 BTAF1 BTBD10 BTBD19 BTF3 BTF3L4 BTG1 BTG2 BTG3 BUB3 BYSL BZW1 BZW2 C1QBP CABLES2 CACTIN CACYBP CALM1 CALR CAMK2N1 CAPRIN1 CAPZA1 CARD6 CARM1 CARS1 CBFB CBLB CBLL1 CCDC174 CCDC25 CCDC59 CCDC85B CCDC9 CCL1 CCL3L1 CCL4 CCL5 CCND2 CCNI CCNL1 CCNT1 CCT2 CCT3 CCT4 CCT5 CCT6A CCT7 CCT8 CD151 CD164 CD3D CD40LG CD44 CD48 CD53 CD69 CD74 CD81 CD83 CD84 CDC14A CDC25C CDC37 CDC40 CDC42 CDC73 CDK11B CDK13 CDK17 CDK5R1 CDK8 CDKN1A CDV3 CEBPD CEBPG CEBPZ CELF1 CENPM CEP57 CFL1 CFLAR CHAC1 CHD1 CHD2 CHD3 CHD4 CHD7 CHERP CHORDC1 CHP1 CHRAC1 CHST11 CHUK CIITA CISH CLCF1 CLIC4 CLINT1 CLK1 CLK3 CLTA CLTB CLTC CMTM6 CNBP CNEP1R1 CNOT1 CNOT2 CNOT4 CNOT7 CNOT9 COIL COPS2 COQ10B COX6B1 CPEB4 CPSF6 CPSF7 CREB1 CREB3 CRELD2 CREM CRK CRTAM CRY1 CSF1 CSF2 CSNK1A1 CSNK2B CSRNP1 CSRNP2 CSTF2 CSTF3 CTR9 CUL1 CUL3 CWC22 CWC25 CXCL16 CXXC5 CYBA CYCS CYTH2 CYTIP DAAM1 DAPP1 DAXX DAZAP1 DBF4 DCAF1 DCAF11 DCAF13 DCLRE1B DCUN1D1 DDIT3 DDX18 DDX19A DDX21 DDX24 DDX27 DDX39A DDX3X DDX42 DDX47 DDX49 DDX5 DDX50 DDX52 DDX56 DEGS1 DELE1 DENND4A DENND4C DENND5A DESI1 DGKE DHFR DHRS1 DHX15 DHX36 DHX38 DHX8 DHX9 DIPK1A DKC1 DLGAP4 DLST DMXL1 DNAJA1 DNAJA2 DNAJB11 DNAJB12 DNAJB14 DNAJB6 DNAJB9 DNAJC1 DNAJC2 DNAJC21 DNAJC24 DNAJC3 DNMT3A DNTTIP1 DNTTIP2 DOLK DOT1L DPH3 DR1 DRAP1 DRG1 DUSP1 DUSP2 DUSP4 DUSP5 DUSP6 DYNLL2 DYRK1A E2F4 EBNA1BP2 EDEM1 EEF1B2 EEIG2 EFR3A EGR1 EGR2 EGR3 EHBP1L1 EHD4 EIF1 EIF1AD EIF1AX EIF1B EIF2B5 EIF2S1 EIF2S2 EIF2S3 EIF3A EIF3B EIF3D EIF3G EIF3J EIF3K EIF3L EIF3M EIF4A1 EIF4A2 EIF4A3 EIF4E EIF4G1 EIF4G2 EIF4H EIF5 EIF5A EIF5B ELF1 ELK1 ELK3 ELK4 ELL2 ELOA EMC3 EMD EMG1 EML4 EMP1 ENO1 ENTPD4 EP300 EPOP EPRS1 EPS15 ERBIN ERF ERRFI1 ESCO1 ESF1 ETF1 ETNK1 ETV3 EVI2A EWSR1 EXOSC5 EZH2 FAM133B FAM185A FAM32A FAM3C FAM53C FAM89B FAM91A1 FARSA FAS FASLG FASN FASTKD4 FBL FBRS FBXL14 FBXO11 FBXO33 FBXO34 FBXW11 FCHSD2 FHIP2A FHOD1 FIP1L1 FLCN FMNL3 FOS FOSB FOSL1 FOSL2 FOXJ2 FOXJ3 FOXK2 FOXN3 FOXO1 FOXP1 FOXP4 FRMD6 FTH1 FTSJ3 FUBP1 FURIN FUS FXR2 FXYD5 G2E3 G3BP1 GABARAPL1 GABPB1 GADD45B GAL3ST2 GALNT1 GALNT7 GBA2 GCC1 GCFC2 GDI2 GEMIN4 GFOD1 GGCX GHITM GIMAP1 GIT1 GLA GLS GMEB2 GMFB GNA13 GNAS GNE GNL1 GNL2 GNL3 GOLGA2 GOLT1B GON7 GOSR2 GPAT4 GPATCH3 GPATCH4 GPBP1 GPD2 GPN1 GPR108 GPR132 GPR174 GPR18 GPR65 GPRIN1 GPSM1 GRAMD2B GRAMD4 GRIPAP1 GRPEL1 GRWD1 GSPT1 GTF2B GTF2F1 GTF2F2 GTF2H1 GTPBP4 H2AZ1 HARS1 HAT1 HAVCR2 HBEGF HBS1L HCFC1 HDAC7 HEATR1 HELZ HERC4 HERPUD1 HIC1 HIC2 HIF1A HIPK1 HIVEP1 HIVEP2 HIVEP3 HK1 HK2 HMGA1 HMGCR HMGCS1 HMGN1 HMGXB4 HMOX1 HNRNPA0 HNRNPA1 HNRNPA2B1 HNRNPA3 HNRNPAB HNRNPC HNRNPD HNRNPDL HNRNPF HNRNPH1 HNRNPH2 HNRNPH3 HNRNPK HNRNPM HPCAL1 HR HS3ST3B1 HS6ST1 HSF1 HSP90AA1 HSP90AB1 HSP90B1 HSPA13 HSPA14 HSPA4 HSPA5 HSPA8 HSPA9 HSPH1 HTATSF1 HYOU1 IARS1 ICAM1 ICOS ID2 IER2 IER3 IER5 IFIH1 IFNG IFRD1 IFT52 IGF2R IKBKB IL10 IL12RB1 IL15RA IL21 IL21R IL27RA IL2RG IL4R IL6ST ILF2 ILF3 IMP3 INAFM1 ING2 INO80C INO80D INPP1 INPP5F INTS13 INTS6 IPMK IPO7 IPO9 IPPK IRAG2 IRAK2 IRF1 IRF2BP2 IRF3 IRF4 IRF8 IRGQ ISG15 ISG20L2 ISOC1 ITFG2 ITGA5 ITGAL ITK ITPKB ITPKC ITPRID2 ITPRIP JARID2 JDP2 JMJD1C JUN JUNB JUND KANSL3 KAT5 KAT6B KATNA1 KBTBD2 KCMF1 KCNK5 KCTD11 KCTD20 KCTD5 KDM3A KDM5A KDM5C KDM6A KDM6B KDM7A KHDC4 KHSRP KIAA1191 KIF1B KIF5B KIN KLF10 KLF13 KLF16 KLHL15 KLRK1 KMT2E KMT5A KPNA3 KPNA4 KRR1 KSR1 KTI12 KTN1 L3MBTL3 LAG3 LAMTOR3 LARP1B LARP4 LARP4B LARP7 LARS1 LASP1 LCP1 LCP2 LDHA LEPROTL1 LETM1 LIMD1 LIMK1 LLPH LMNA LMNB2 LONRF1 LPAR5 LRP8 LRRC59 LRRC8B LRRC8C LSG1 LST1 LTA LTB LTV1 LYPLA2 LYSMD2 LYSMD3 MACO1 MACROH2A1 MAFF MAFK MAGOH MAGOHB MAGT1 MAK16 MAN1A1 MAN1A2 MANF MAP2K3 MAP3K11 MAP3K14 MAP3K2 MAP3K7 MAP3K8 MAPK1IP1L MAPK6 MAPK8 MAPKAPK2 MAPRE1 MARCHF6 MARCKSL1 MAST3 MAT2A MBD1 MBD3 MCL1 MCUB MDFIC MED1 MED12 MED13 MED14 MED20 MED4 MED9 MEF2D METAP2 METTL1 METTL16 METTL9 MEX3C MFAP1 MFSD2A MGAT1 MIA3 MICAL1 MIDEAS MIDN MIEF1 MIER1 MIS12 MIS18BP1 MLF2 MLLT1 MMUT MOB3C MOB4 MON2 MORF4L2 MOV10 MPHOSPH10 MRM3 MRPL17 MRPL35 MRPL4 MRPL54 MRPS18A MRPS27 MRPS6 MRPS7 MRTO4 MSC MSN MTA2 MTCH1 MTERF3 MTF2 MTPAP MTRR MYBBP1A MYC MYO1C N4BP1 N4BP2L2 NAA15 NAA25 NAA50 NAB1 NAB2 NABP1 NACC1 NAF1 NAMPT NAP1L1 NAP1L4 NARS1 NASP NAT10 NCBP1 NCK2 NCOA4 NCR3 NDEL1 NDFIP1 NDFIP2 NDRG1 NDST2 NEDD9 NEK6 NET1 NEU4 NFAT5 NFATC1 NFE2L2 NFIL3 NFKB1 NFKB2 NFKBIA NFKBIB NFKBID NFKBIE NFKBIL1 NFKBIZ NFYA NGDN NIFK NIP7 NKRF NMT1 NOB1 NOC2L NOC3L NOCT NOL10 NOL11 NOL4L NOL9 NOLC1 NOP14 NOP16 NOP2 NOP56 NOP58 NOP9 NOTCH1 NPEPPS NPM1 NR1D2 NR1H2 NR4A2 NR4A3 NSA2 NSD3 NSRP1 NSUN2 NUAK2 NUB1 NUCB1 NUCLEOLIN NUDT4 NUFIP1 NUFIP2 NUP153 NUP188 NUP50 NUP88 NUP98 NXF1 OAT OAZ1 ODC1 ODF2 OGDH OPTN ORAI2 OSBPL3 OSER1 OSGIN2 OTUD4 OVCA2 PABPC1 PABPC4 PAF1 PAK1IP1 PAK2 PAN3 PANK3 PAPOLG PATL1 PAXBP1 PCF11 PCGF5 PCYT1A PDCD1 PDCD10 PDCD11 PDCL3 PDGFA PDHA1 PDIA6 PDLIM2 PDPK1 PEA15 PEG10 PELI1 PER1 PES1 PEX5 PFDN2 PFKFB3 PFKP PFN1 PGM2 PHAX PHB2 PHF1 PHF10 PHF11 PHF13 PHF19 PHF2 PHF6 PICALM PIM1 PIM2 PIM3 PIP5K1A PISD PITPNA PKM PLAGL1 PLAGL2 PLEK PLEKHA2 PLEKHF2 PLEKHO1 PLK3 PLOD3 PLSCR3 PMAIP1 PMEPA1 PMPCA PNKP PNO1 PNP POGZ POLE4 POLR1B POLR1C POLR1D POLR1E POLR1F POLR1G POLR2A POLR2D POLR2K POLR2L POLR3B POLR3D POLR3E POM121C POU2F2 PPAN PPFIA1 PPIA PPID PPM1M PPP1CB PPP1R10 PPP1R13B PPP1R15A PPP1R15B PPP2CA PPP2R1A PPP2R1B PPP2R2A PPP2R5A PPP3R1 PPP4C PPP4R2 PPP4R3A PPP6R3 PPRC1 PQBP1 PRAG1 PRDM1 PRDM2 PRDX1 PRDX2 PRDX6 PREB PRELID3B PRF1 PRKAB1 PRKAG1 PRKAR1A PRKCH PRKX PRMT1 PRMT5 PRP4K PRPF3 PRPF38B PRPF40A PRR3 PRRC2A PRRC2C PSMA5 PSMA6 PSMB3 PSMC1 PSMC2 PSMD1 PSMD11 PSMD12 PSMD14 PSMD2 PSMD7 PSME3 PSME4 PSMG1 PTBP1 PTBP2 PTGER4 PTGES3 PTK2 PTK2B PTMA PTMS PTP4A1 PTP4A2 PTPN1 PTPN11 PTPN2 PTPN22 PTPN6 PTPN7 PTPRE PTS PTTG1IP PUM3 PURB PUS3 PUS7 QKI QRICH1 RAB11FIP1 RAB18 RAB21 RAB29 RAB2B RAB5A RAB7A RAB8B RAB9A RABGEF1 RAD23A RAI1 RALGAPA1 RAN RANBP1 RANBP9 RAP1A RAPGEF1 RAPGEF2 RARA RASA2 RASGEF1A RASGEF1B RASSF1 RASSF5 RB1 RBBP6 RBBP7 RBM10 RBM14 RBM15 RBM18 RBM19 RBM23 RBM25 RBM27 RBM28 RBM3 RBM34 RBM39 RBM4 RBM42 RBM7 RBM8A RBMX RBMX2 RBPJ RC3H1 RCAN1 RCC2 RCOR1 REEP2 REL RELA RELB RELL1 RER1 RERE REV1 REXO1 REXO4 RFK RFX1 RGCC RGL2 RGS1 RGS10 RGS16 RGS3 RHEB RHOC RHOG RHOH RHOT1 RIC1 RICTOR RILPL2 RIN3 RIPK3 RLIM RNF11 RNF126 RNF168 RNF19A RNF19B RNF216 RNF40 RNFT1 RNMT RNPC3 ROCK1 ROCK2 RPA3 RPF1 RPF2 RPL22L1 RPL24 RPL36AL RPL4 RPL7L1 RPS6KA1 RPS6KA3 RPS6KA5 RRAD RRN3 RRP12 RRP15 RRP36 RRP7A RRS1 RSL1D1 RSL24D1 RSPRY1 RSRC2 RTCA RTL5 RTN4 RUVBL1 RXFP4 RXRA RYBP S100A6 S1PR2 SAFB SAFB2 SAMD4B SAMSN1 SAP30BP SAR1B SARAF SART3 SATB1 SBDS SBNO1 SCAF4 SDAD1 SDCBP SDF4 SEC14L1 SEC16A SEC23B SEC24A SEC24C SEC61A1 SEC63 SELENOK SELENOS SEMA6D SEMA7A SENP1 SENP2 SENP3 SEPHS2 SEPTIN11 SEPTIN7 SERBP1 SERINC3 SERP1 SERTAD1 SERTAD2 SESN3 SET SETD1A SF1 SF3A3 SF3B3 SF3B6 SFPQ SGK1 SGPL1 SH2B3 SH2D2A SH3BP2 SHC1 SHOC2 SIAH1 SIAH2 SIK1 SIK3 SIN3A SKI SKIL SLA SLC16A1 SLC1A4 SLC1A5 SLC20A1 SLC25A25 SLC25A3 SLC25A5 SLC25A6 SLC26A2 SLC29A1 SLC2A1 SLC2A3 SLC30A1 SLC30A5 SLC30A7 SLC35B2 SLC38A1 SLC38A2 SLC38A5 SLC3A2 SLC41A1 SLC45A4 SLC5A3 SLC66A2 SLC6A9 SLC71A1 SLC7A1 SLC7A5 SLC7A6 SLCO4A1 SMARCA4 SMARCA5 SMARCD2 SMIM15 SMIM3 SMN1 SMNDC1 SMPD2 SMU1 SMURF1 SNIP1 SNRNP200 SNRNP35 SNRNP40 SNRNP48 SNRPA1 SNRPB2 SNRPC SNRPD1 SNRPD3 SNRPF SNU13 SNW1 SNX1 SNX25 SNX9 SOCS1 SOCS3 SOCS4 SORBS3 SOX8 SP2 SPAG9 SPEN SPPL2A SPTY2D1 SREBF1 SREBF2 SREK1 SRGN SRP54 SRPRA SRRM1 SRSF1 SRSF10 SRSF3 SRSF5 SRSF6 SRSF7 SRSF9 SRXN1 SS18 SSB SSR1 ST6GALNAC4 STAG2 STAT1 STAT3 STAT4 STAT5A STAT6 STAU1 STIM1 STIM2 STIP1 STK40 STX11 STX5 SUB1 SUCO SUPT4H1 SUPT6H SUZ12 SYAP1 SYF2 SYNCRIP SYS1 SYTL3 SZRD1 TAF1 TAF11 TAF12 TAF2 TAF4B TAF5L TAF9 TAGAP TAMALIN TANK TAPBPL TARS1 TBC1D15 TBC1D20 TBC1D24 TBL1XR1 TBL3 TBX21 TCERG1 TCF20 TCF3 TCP1 TDG TENT4A TESK1 TET2 TFAM TFE3 TFEB TFRC TGFB1 TGIF1 TGOLN2 THAP5 THOC2 THRAP3 THUMPD1 THUMPD3 TICAM1 TIGD2 TIMM17A TIMM8A TIMM8B TIPRL TJP1 TLE3 TLE4 TLNRD1 TM9SF3 TMA16 TMCO1 TMED5 TMEM120B TMEM140 TMEM183A TMEM184C TMEM201 TMEM263 TMEM41B TMEM87A TMEM88 TMEM9B TMF1 TMX1 TNF TNFAIP2 TNFAIP3 TNFRSF18 TNFRSF1A TNFRSF1B TNFRSF4 TNFRSF9 TNFSF10 TNFSF14 TNFSF9 TNIP1 TNIP2 TNIP3 TOB1 TOB2 TOE1 TOMM20 TOP1 TOP2B TOPBP1 TOX2 TOX4 TP53 TP53BP1 TP53I11 TP53INP2 TPI1 TPM3 TPP2 TPST2 TPT1 TRA2A TRA2B TRAF1 TRAF2 TRAF3 TRAF4 TRIB3 TRIM41 TRIM8 TRIP10 TRMT2A TRMT6 TRNT1 TRPM7 TRPS1 TSC22D2 TSG101 TSLIG1 TSPAN31 TSPYL2 TSR1 TTF1 TTPAL TTYH3 TUBA1B TUBB4B TUT7 TWF2 TXLNG TXNL1 TXNRD1 U2AF1 U2AF2 UAP1 UBA2 UBAP1 UBB UBC UBD UBE2A UBE2D3 UBE2J2 UBE2N UBE2Q2 UBE2S UBE2Z UBL3 UBQLN1 UBTD2 UBXN2B UCHL5 UMPS UPF1 UPF3B UPP1 URB2 USO1 USP12 USP16 USP3 USP37 USP7 USP8 USP9X UTP14A UTP15 UTP18 UTP25 UTP4 UTP6 VARS1 VASP VAV1 VAV3 VCP VDAC2 VEGFA VEPH1 VHL VPS13A VPS37B VPS4A VSIR VTI1B WAC WAPL WARS1 WARS2 WBP11 WBP4 WDR26 WDR4 WDR43 WDR46 WDR74 WDR77 WDR82 WIPF2 WNK1 WSB1 WTAP XBP1 XCL1 XIAP XPO5 XRN2 YAF2 YARS1 YBX1 YEATS2 YEATS4 YRDC YTHDC1 YTHDC2 YTHDF2 YTHDF3 YWHAE YWHAZ ZBTB1 ZBTB10 ZBTB21 ZBTB24 ZBTB25 ZBTB32 ZBTB35 ZBTB39 ZC3H12A ZC3H13 ZC3H15 ZC3H18 ZCCHC9 ZCRB1 ZDHHC20 ZDHHC5 ZFAND5 ZFAND6 ZFP36 ZFP36L1 ZFP91 ZFR ZHX2 ZMAT2 ZMIZ1 ZMYM5 ZNF236 ZNF280C ZNF281 ZNF316 ZNF408 ZNF410 ZNF507 ZNF574 ZNF593 ZNF614 ZNF628 ZNF653 ZNF768 ZNF800 ZNF827 ZNHIT3 ZPR1 ZRANB1 ZSWIM6
Column: Table_1.xlsx-S3_DEGs_In_vitro_stimulation-Terminally_PMA_Ionomycin_vs_Medium
Caption: 575 and 709 DEGs were identified as upregulated in Tn and Tterm, respectively ( **Supplementary Table S1**)  Click here for additional data file

Paper: PMC8900158 (part 2 of 2)
